Paper: PMC11668797
Gene lists read by software from the paper's tables and supplementary files (Rummagene). Names were converted to human gene symbols, whatever the organism studied; row order is not kept.

Column: Table_1.xlsx-Table_S11-Unnamed_1; Table_1.xlsx-Table_S12-Unnamed_1
Genes (104): AARS1 ACHE ADD2 ANK1 APEH APEX2 ASNS ATF5 B4GALNT1 BRCA1 CCRL2 CDKN1A CEND1 CORO6 COX7A2 CRACD DCLRE1B DDIT3 DHDH DSTN DYRK3 EIF1 EIF2S2 EPB42 ERMAP FBLN1 FBXO32 FIS1 FOXO3 GARS1 GBX1 GCLM GHITM GKAP1 GSTK1 H2AC6 H2AJ H2BC5 HMBS HMMR HSD11B1 IFT20 IL20RB KLF1 KLHL21 LAMC1 MAFF MED8 MST1 MZB1 NCOA7 NPRL3 PABPC4 PAX9 PLEKHA6 PLEKHB1 PMF1 PPA1 PPP1R15A PRTFDC1 PSMD4 PTPRN PYCR1 RAD23A RANBP10 REEP1 RGS16 RHBDF1 RPL4 RUNDC3A SARS1 SESN2 SH3RF2 SHF SLC13A4 SLC25A6 SMOX SNX22 SRXN1 SS18L2 SYT3 TAL1 TGM2 TGM5 TLCD4 TMEM11 TNFSF18 TRIB3 TSKU TSPAN31 TSPAN33 UBE2B UBE2O UCHL1 UGGT2 UROD VPREB3 WBP2 WDR45 WFDC2 YPEL3 YPEL5 ZFAND2A ZNHIT1
